Paper: PMC6742760 (part 3 of 4)
Source: Rummagene, which extracts columns of genes from supplementary tables. Genes are given as human symbols even where the study used another organism, and not in the table's order.

Column: 41467_2019_12079_MOESM6_ESM.xlsx-Data_S4A-Supplementary_Data_4A_A_list_of_genes_in_epigenomic-switching_TADs_between_RWPE1_and_C42B
Caption: the normal vs cancer cells, with lesser percentages of the H3K27me3 TADs changing state (**4**)  Supplementary Data 4
Genes (1687): UBE2Q1, GLOD4, DDO, R3HCC1L, PDE9A, TGFB1I1, ROBO3, DEFB132, UBA3, SLC9A2, CDH11, FRMD4B, LAMC2, F5, CC2D1B, CENPO, VPS26B, MTMR4, ZNF536, SLC22A1, SEC14L1, ITGA2, ZNF774, MAPK4, HAMP, NCALD, PAX5, DIS3, LTO1, PRDM4, ZNF2, CD302, TMPRSS13, PTPN14, GSDMC, ZNF267, TATDN1, NOP56, SLIT1, FBXO43, LY75-CD302, SYNDIG1L, PTPRG, IGFBP3, CERS5, NAB2, PKDCC, MAPK8, ABHD17B, TYW5, AQP1, ESRRB, HSD17B8, RNF180, PDE2A, CPEB1, GDAP2, IQGAP1, TENT5C, PXYLP1, TMEM179, AFP, GPATCH4, PPP1R13B, LHX1, UNC13C, MYLK3, C14orf39, STMN1, PBOV1, DGKB, UBOX5, MTRR, ENPEP, TRMT112, LRRIQ3, TSHZ3, FRMPD2, USP10, BMP7, R3HDM2, FBXO41, PPFIA2, ARHGAP44, CGAS, COLGALT2, LYPD6B, CD2AP, BTF3, ERLIN1, SLC5A2, AIPL1, ATP1B3, MYO1F, KCNQ1, NDUFAF4, RAE1, ARHGAP39, INHBB, EYA2, IMMT, CSRNP2, PIWIL1, NSG2, MDM4, FAHD2A, RIMS4, ELAC2, RGMA, IRX3, CCT3, ICE2, CD82, PRDX5, RCAN2, NMNAT2, FHIP2A, PLPP4, SLC2A10, ECEL1, GLUD1, REG1A, DDX43, ZNF23, KCNJ12, SUMO1, NME7, MEF2C, EFCAB11, JAKMIP3, MRPS26, TBC1D8, SENP8, CNOT11, SQLE, CLEC16A, GRK7, ZNF787, RSPH3, RAB10, TMPO, FAM81A, FAM110A, DYNC2LI1, MBLAC2, NEO1, RIMS1, ATF7IP2, AGPAT4, RNF207, ADAMTS2, CEP120, LAMC1, ALX4, RASA2, UTP15, LDHAL6B, IYD, LETMD1, FAM168B, GABBR2, ACVR1C, METTL25, NLRP3, ITGA9, ZNF555, ARL6IP5, ZNF202, GSC, UROD, THADA, SNX10, AAMDC, FPGT-TNNI3K, DMKN, CFHR5, CHN2, SCGN, MYO1E, ARB2A, MORN2, CDC42BPA, ACADSB, SH3YL1, CASP7, HAPLN2, DPP10, TRIM39, TMEM182, IGF2BP2, NSMCE1, TBX2, RFX2, RGL1, GSTO1, PDE11A, ARL5B, XKR7, DHX9, MTO1, LGR5, LHX8, IQGAP3, TAP1, C4orf36, RING1, NPC2, PPFIA4, ATP5MC3, WDCP, DSCAM, GPR146, PCSK9, IL18R1, FARSB, ATRNL1, NDUFB8, H3-5, SYCP2, THYN1, OSBPL9, IL4R, ATL1, HDDC2, IGSF5, KLHL7, BUB3, COL4A2, IPO13, FZD7, ATPSCKMT, NCEH1, TSLIG1, MYO9A, SCD, SUN1, TBX4, LARP4, SLC9A3, COXFA4L2, PWP1, EEF1A1, RBFOX3, NIPBL, CELF4, BLOC1S2, HINT1, MCUR1, SCYL3, ZNF596, SORBS1, ALKBH2, TAF8, WASF1, FIRRM, RELN, TRIM8, POLR3B, COX4I1, RAP1GDS1, ZSCAN5A, FAXC, EML6, ITPA, LZTS3, CTTNBP2, ZBTB8A, FERRY3, LPL, TRHDE, PREX1, RBM38, FAM217B, ANAPC10, CNNM2, SLC47A1, SDK1, NRDC, PAX2, C14orf180, CMIP, SERPINE3, KIF26B, SGTA, NLRP9, ADCY5, KCTD15, OMA1, PTPRA, BTBD10, RBBP4, LTA4H, FREM2, RBM19, RCBTB2, S100A9, ZRANB2, CRYGS, DCN, GRAP2, NDUFC2-KCTD14, GAREM2, HSPG2, ZNF554, PCLAF, SLC22A11, SLC44A5, ADAR, NID2, MTMR9, COL17A1, FBXW11, CDX2, PHACTR3, CDH3, KCNG1, CFAP46, FAR1, SELENOP, CLDN12, SPMIP4, DNAJB6, CBX8, PDIA6, SP8, SH2D4A, TP53I11, ST7, NME9, PALLD, KIF5C, EXOC3, FAM124A, HSPA4L, HOXC5, FFAR4, ARAP3, CBX4, C17orf75, NEMP1, COX14, RRM2B, MINDY4, FAM186B, GPALPP1, YAP1, RAPGEF6, DCLRE1B, GAN, HDAC3, TIAM2, USF2, SORBS2, MFSD8, DNAJC13, PSEN1, PAFAH2, USP30, PLPP3, TOR3A, OLFM3, GRAMD2A, KCNK9, KLF5, TFCP2L1, TGFBI, DYNC1H1, CCDC93, TBX20, TEX9, PCCA, NEK1, TTLL7, DPCD, PRUNE2, MSANTD2, ZBTB39, ATAD2B, DYRK4, DCUN1D5, DONSON, TFCP2, CFAP43, CDH6, RESF1, THBS4, MED6, BEND7, RASSF5, AMN1, SAMD8, NSUN7, TFDP2, CDC50A, ORC1, ZNF514, KHSRP, HADH, SENP6, C11orf96, PLK4, SKAP2, TTC9, CLASP1, RPP21, COMMD10, GPR153, SCML4, TSPEAR, HNRNPA1L3, PABPC3, RASSF6, SNTG1, CYRIB, GPR63, KALRN, IKBKE, SHE, ZNF385B, ETV5, EPHA8, ESD, TBC1D16, TRPM7, RAD51AP1, CADM1, CCNE1, IFI6, ZNF641, ZIC5, ASXL2, TAPT1, CDCA4, HLA-DPB1, MAPT, NRXN1, PHLDA3, GALNTL6, CACNA1I, IRX5, TAF1B, BTBD1, CADPS, G3BP2, LNPK, STARD3NL, PIK3CG, CHD5, MTPAP, SBSPON, SCAF4, ZNF503, TRERF1, CENPF, HERPUD2, CNTNAP5, ARHGEF12, REP15, USP25, SLFN13, CLDN8, WBP1L, ACP1, POLL, IFNAR2, GLI1, SLFN5, RAB21, CKS1B, SLC16A4, RFX7, DIAPH3, GALNT6, APBB2, STAC3, USP38, ERICH1, GPR26, TAFA2, COX7A2, GABRA2, SPAG16, KNDC1, CLGN, FCMR, FASTKD5, EN2, PLCXD3, GET4, RPL22, NCK1, LRMDA, RCAN3, HEYL, CD83, INPP4B, STRIP1, ZNF488, GPR156, RSBN1, NCOA1, DGKG, SCAND3, MOCS1, TBX5, FBXW4, MTSS1, DPF1, DAB1, SCARB2, TYW1B, TAF11, SEPHS1, NR2F1, TSPOAP1, TAP2, VPS33B, TDRD9, KCND2, KIF26A, LIMA1, ICMT, ZSCAN5B, ADAP1, POLR3G, HELQ, ANG, HFM1, KIAA0825, DRC8, RSF1, UQCC1, BTRC, CFH, ITM2C, EXT2, TMPRSS4, CFHR4, TRA2A, ZNF343, SPPL2A, SCAF8, TNFSF10, ADHFE1, BMP8B, CDC40, GABRB1, RPL31, INTS7, CCDC110, DCAF4, RPL8, FBXO25, TEX10, COL4A1, GPR107, SHC3, ZNF34, ATF1, MRPS35, NAV1, ANP32A, NUFIP1, KCNH3, CMPK2, SRRM1, AFF1, IRX6, SNAP91, TP53RK, KDM3A, FYN, BMPR1A, ARHGAP42, SLC47A2, ATP5MJ, SACK1F, MYO3B, ZNF519, CYP2C18, GMPR, CCDC85A, ZIC2, CFAP96, MAP2K3, NAXE, MAP4K3, ABCA13, SLK, HINT3, ARHGEF4, RCCD1, PI15, DBR1, NLRP1, BFSP1, GRHL2, CSNK1G1, GNG7, ANKS6, BTF3L4, ZFYVE21, ABCG5, GTPBP10, PCDH12, VIPR2, COQ2, DST, LNX2, UNC5A, EPHB3, JARID2, GTF2F2, SLC18A2, RSPO4, ELMOD2, HUNK, CSRP1, PPP2R5C, ITGA1, PABPC4, CD22, FRA10AC1, TDP1, DPH2, GALNT12, FICD, KRABD5, PRKAR2B, SEC31B, NCOA7, SLC35F1, LRRC4C, HMX1, ZBTB40, TRA2B, ARHGAP20, PTPRN2, INVS, KCNT2, HACE1, PKHD1, KCNC1, WWOX, S1PR3, KCTD14, GCA, DIRAS1, LPO, ZNF572, ITGB5, TANC2, LYRM7, PTGER3, TPD52L1, BBS9, ITGA6, ZNF556, CCT7, SMOC2, RUSF1, MNS1, SAP30L, MYOF, TMEM181, UIMC1, TMF1, PLEKHG1, OGA, SPTLC1, GPM6A, SFXN1, MRPS22, FOXL2NB, ZBTB24, NLRP11, ALG14, GINS3, DENND1B, TBC1D4, DUSP22, ZNF57, CORO2B, ALKBH3, MARVELD3, KIF2A, GPR158, STEAP3, INTS6, HPSE, STEAP1, KRT222, ADD3, IL10RB, RORA, SOAT1, DIP2B, NPM3, ZBED3, CEP55, SPATA6, PPIE, ZNF77, APAF1, NCS1, FMNL3, ZNF558, TRMT11, LHX9, DNM1L, TANGO6, ITGA11, RNF7, SCN8A, PCSK2, CACNA1E, CEP72, DPP6, CARD11, NALF1, SPATS2, ELF1, SCGB2A1, MCF2L, SEMA5A, MPC1, RPP30, NPL, SOHLH2, YWHAB, ITSN1, MMS22L, CPNE4, MRPS5, PHF2, SEC13, NRG2, SMUG1, TRPC3, PARM1, LRRC70, TGFBR1, CSNK1G3, GOLGA4, MAPRE3, ALS2, BSDC1, ACTR1A, ZFYVE9, ANXA2, IFNAR1, ESAM, GEMIN6, WDR91, DHRS4L2, ITGB6, GRHL1, DUSP12, TM6SF1, MAP4K5, TECTA, TSPAN8, AK9, HLA-DMA, SLC22A3, CCDC181, AHNAK2, CPN1, ADAMTS12, MYO1A, GPATCH2L, BORCS7, PCGF5, SLC25A3, CCM2L, FFAR2, POU6F1, PRADC1, STK24, TMEM11, GRB14, CAMK2N1, AFDN, GTF3A, PLEKHF1, ENDOV, SOD1, MRPL35, AP3B2, HACD4, UNC45A, LEF1, TYW3, KCNK5, HOXC4, SH3BGR, URI1, ARTN, IGSF9B, DNAH6, PGGT1B, RPTOR, BLTP1, TYW2, DYRK3, SEMA6A, PRPF18, CEP170B, MACROD2, CLPP, MYO1H, FOCAD, DNAJC5B, CEP135, GRIK4, VPS13B, ENTREP2, HLA-DMB, CCDC152, PGBD5, ABL2, SLC37A1, COL22A1, AUNIP, AATF, ESRRA, FAM186A, SLF2, DHRS4, MMRN2, SLC13A3, YARS2, CRIM1, RPS17, HPS1, LRP1, TBCEL, KLHDC8A, GPD1, SCGB1D2, LIMCH1, PDE10A, CIMIP5, KATNAL2, TIGAR, HOXC8, EIF3F, FOXP2, S100A8, JCAD, TRIM26, SMARCE1, MRM1, HDAC4, SOX13, C2orf76, CCDC59, SART3, ISOC1, REEP1, ST3GAL3, UMPS, SMCO4, PMVK, DTNB, NT5C1B, PPP2R2B, CFAP300, WDR11, PCDH1, TMEM18, STPG1, LSAMP, LINGO1, NDUFC2, NOX5, ZFP90, CHUK, MEAK7, RCHY1, COX19, SUPT4H1, PYROXD2, AMER3, PRPH, IPO9, SOS1, CNTN5, MTX3, CDK17, WNT4, GADD45G, DNAH9, SIAE, SFXN2, WDR4, TRIM38, BCCIP, CHST8, FIGNL1, DNAAF9, PTP4A3, ARHGEF33, FANK1, TMEM140, PBX1, RASGRP2, GALNT10, NKX2-2, SEC11C, EPDR1, PAPLN, AGBL3, ATP5PO, MYLIP, FOXP1, POU3F1, NAV2, RRS1, GSTO2, PPM1H, SCOC, CYS1, IPO11, SLFN11, PPP1R3D, LRPPRC, HOXC13, PCNX1, GFRA1, SCUBE3, NUMB, SFXN5, ARMC8, CYCS, ELMO1, ARHGAP19, F13B, COMMD6, PELO, EPM2A, ZNF185, UCHL3, UNG, RB1, CCDC112, GALC, ZFYVE27, PRIM2, KLC1, ZFAT, DHCR24, GPHRB, NSMCE3, ALDH3A1, ABRAXAS1, ASPM, EXOC2, NEBL, RTN4IP1, PLEKHB2, TNIK, RBMS1, ACTR3, AHDC1, SERGEF, SLC4A10, LPAR6, ACVR1, SDK2, COX6C, CSMD1, SULF1, CYP2C8, HDGFL3, LYSMD3, BTC, IDH3B, ABTB3, HELLS, GPC5, KIN, TMEM214, SLC19A2, SLC39A7, HABP2, RRAGC, NFIA, COLEC12, SLC26A5, PEPD, SLC25A36, GHR, ASRGL1, CHRD, FKBP1B, DNMBP, WSCD1, SARDH, SH3RF1, RABGEF1, CBLN4, KAT6B, OXCT2, HOXC12, PHTF1, ADAM8, TCL1B, TNPO1, DHRS7B, PPFIBP1, SELL, MICALL2, PPP2R2D, PDRG1, CETN3, COBL, AGAP1, EXOC1, COL23A1, AGBL5, MLLT1, VAX1, CWC22, EIF2D, FOXN4, CYP2C9, SF3B6, ADAM12, SMYD3, CRISPLD1, DMRT3, KCNIP3, MCC, KHDRBS2, CDC42SE2, PLEKHH2, NEDD1, LSP1, WASF2, PLXDC2, NT5C1A, OLFM1, ALDH3A2, PRIMA1, ANKRD1, CEP15, EOGT, IGF2BP3, RNF144A, DHX57, CCND3, CHTF8, PANX3, PRKG2, CHRNB2, LRRIQ1, DNAH8, ZSCAN23, C15orf40, CEP295, MRPS9, PPM1A, TULP4, XRCC3, FOXL2, ZSWIM5, CCDC169, EFR3A, EPC1, DZIP1L, GOLGA7B, CRTC3, JAM3, LY9, GABRA1, MTHFSD, ASAP1, PSPN, NDRG4, MEGF10, GPR3, HACD2, SFT2D1, ETFBKMT, INSIG2, MTRF1, ALG10, ENPP5, TEAD1, ACP3, L2HGDH, RELL2, RWDD3, XKR6, C1orf115, CRYZL1, SYCP2L, PRKACB, GAD1, POU3F3, TLCD3A, GLP1R, ANKS1B, GPR132, SLC35G2, WNT2, NXPH4, CRYZ, MED20, FCHSD1, ZNF251, TSPAN18, SLC45A2, DDRGK1, SCUBE2, POU3F2, GNRH2, CPEB3, PDLIM3, NSMCE2, SNRPB, TNR, PRPF40B, CSGALNACT1, SCEL, RBP4, PTPRU, C9orf85, NFYA, NIPAL3, CFHR3, ACCS, SH3PXD2A, HEATR4, ZNF311, DIAPH1, IL24, INPP5A, HOXC6, PDZD8, FSD2, TDRP, CALD1, ENO4, CEP164, ZNF207, ATP2C2, CDKN1C, TBC1D15, XRN2, F10, CXCL12, TOX, C1QL4, RPS19BP1, TUBGCP2, RAB3GAP2, IL1RAP, SAP18, TBCCD1, CDKL1, OLIG1, EIF2B5, COTL1, EBF4, SLC17A5, WSCD2, IKBIP, SHTN1, STUM, MVB12B, KBTBD7, CCDC88B, USP49, INTS4, STEAP2, MLLT3, PIBF1, TMBIM6, STOX2, ZNF804A, TSPAN17, RXRB, SLC4A11, TIMM22, SHROOM3, ECT2, SMAGP, CHI3L1, MSX2, TTC21B, CDH1, RNASE4, NAA16, TXNDC12, TUB, MCRS1, POLR1D, ALDH18A1, FLT1, ARL3, MAP3K9, NRGN, SNAP47, ADRA2C, GABRB2, SNCG, SHCBP1, GLRX5, SNRPF, LAMA2, RSL24D1, TAT, RBM15, TCF7L2, SLCO5A1, LMAN1, ALDH4A1, MZT1, CRACD, COL5A2, LUM, TRAF3IP2, BARX1, RIOX1, ABR, TMEM132B, ZNF76, POLR2H, ARAP1, TRIP4, MTIF3, OLFML3, CWC27, ARHGEF28, RPS6KA4, PROM2, TP53I3, SLC60A1, HIF1AN, PCBP3, REV3L, INCENP, DAAM2, PSMF1, CHD2, CYP39A1, CCSER1, DHRS12, RHOU, HOXC11, ZBTB34, EGR4, CBX2, RAB11FIP5, SLC60A2, DARS1, KLF11, PSMB8, COL11A2, HDHD2, ATG5, CAB39, GPRIN3, ANKS1A, PITX2, SKIC3, SOCS1, DPYSL5, CHODL, TARS1, UBE2G2, MXI1, DTL, PYGM, BYSL, PDK1, CYREN, ELK3, CARMIL1, ARHGAP9, WDR3, RNF139, MKS1, THAP6, SKA3, CLUL1, KCNN3, TLE3, FLRT2, TAC3, DACH1, PAQR7, RHOT1, RNF182, GPER1, TM9SF4, DYNC2H1, TPPP, PRRC1, ELOVL2, MRPL57, CA8, RIC8B, GULP1, APBA2, COPB2, RPF2, THOP1, SLC6A11, NXN, NRIP3, SUCLG1, ADAM28, SYNCRIP, LMX1B, PKP2, TREM1, PLXNC1, ENTPD1, USP48, HOXC10, DIS3L2, USP22, DNAH14, SMAD5, ERP44, PMEPA1, AMER2, ENPP4, INTS1, MC5R, VPS35, ALG10B, KLHL36, DICER1, TRIM36, HAND1, SIPA1L3, FGF23, DMAC2L, RNF43, RBM33, GALNT5, LARP1B, DPF3, IFNGR2, UTP11, BLZF1, C2orf69, WASHC5, WBP4, MOCS2, FSIP2, CHST15, IGFBP5, PLA2G5, RPS18, MEF2D, HOXC9, PDX1, POMP, SGPP2, ACSBG2, IQGAP2, ANO6, TROAP, SFR1, DNAJC22, PBXIP1, ORC5, PIGR, FBXL4, SPA17, ZBTB43, SPTBN1, NPAS2, PLA2R1, CEP85L, ALG8, BMAL2, ANTXR1, CHLSN, ARFGEF3, KBTBD6, KIF3C, SUFU, KIAA0040, CETN2, NCOA3, USO1, NNT, FAM91A1, AHCYL1, EPN1, PHYKPL, TRAPPC9, NEK2, INHBE, CFAP54, SEC63, JMJD4, BRIP1, NUP42, TMEM50B, ETNK2, CHSY3, ROBO4, MANEA, HPCAL4, SLAIN1, ZNF346, EMX1, RBM8A, FEZ2, SLC4A8, CHST1, PTRHD1, PELI2, ALB, PTPN11, PHLPP2, NPHP4, DHX32, TACSTD2, HPSE2, WDR41, RNF150, MYLK2, BNIP3, SHMT2, WNT8B, HTR1A, MRAS, LATS2, ADA, NEK7, LRRN2, KIZ, AGGF1, NDC1, COL3A1, NKX3-1, CWF19L1, STK32B, BARX2, CEMIP2, ACACB, RAMACL, RPL38, ZFAND2A, PIGK, IKZF5, ERC2, ADIRF, POU5F2, OR5B2, LPGAT1, ABHD18, IGFBP1, SPART, MYSM1, TBX18, PLXNA2, SMYD5, GTF3C1, SHLD2, CCDC66, ALKBH7, SHH, GABRA6, MAN1A2, FNDC3B, SLC39A3, HHIP, SRGAP2, TMEM260, ADGRV1, FAM20B, TCTN3, CNTNAP4, DHRS2, FEZF2, EIF5A2, ZNF444, NFASC, NRXN2, VPS52, HM13, SLC16A10, SMARCAD1, STAT6, SP5, GMNC, NT5E, BLTP3A, OTUD7A, BCL9, TRIM39-RPP21, ATF2, NCAPD3, CLBA1, GPNMB, AUTS2, LMBRD1, TRIM27, ZSCAN12, PARD3B, NCMAP, KCTD7, IL20RB, TMEM74B, LY75, AGPS, DUSP15, STN1, TMEM65, SPAG17, AK5, HOXD13, ADORA1, AS3MT, TMEM171, RGS16, KDM8, SLC25A37, KIF6, KCNH7, IER3IP1, BORA, MACIR, TLCD4, CFAP69, KCNAB2, CXCR4, MUL1, KLHL32, TRABD2A, WDFY2, PLXNA1, BRD2, IFT70A, B3GALT5, SNX14, GEMIN4, SLC25A15, TMEM14B, ZNF19, PSEN2, MRPS18C, ARPC5, ENAH, LBR, NPTX1, GNAO1, MCTP1, PSMB9, SLC25A48, HDIP1, PRC1, ZNF517, UVSSA, GTF2F1, GSK3B, DAZAP2, MAPKAPK2, ADAM7, UNC79, FCHO2, PPIB, ATP8A2, FAM228B, IFT43, GFPT1, VAV2, LDLRAD2, KCNC4, FYB2, TERF1, PRKAA2, MTMR6, CDC42, C1orf53, RSAD2, ULK2, MARK1, NCAPG2, TDRD5, FTCDNL1, ABCC2, HIPK1, COQ8A, INTS10, MRM3, FGF13, CEP83, SLC25A23, AP4B1, COL19A1, THRSP, SNX22, NATD1, RIC3, NUP58, RNF14, KLHL1, RMI2, SMARCD1, COL21A1, ATF6, BAMBI, SLC17A4, METTL18, DELE1, WNT9A, PRKCB, DCP2, FAM47E-STBD1, FYRD1, TRUB1, LRCH1, FPGT, GALNT18, ORC6, SLC25A27, GAP43, CDK18, NUDT12, CBR4, POP4, RNASEL, EXOC6, NPM1, RPS6KA2, PDE8B, ZNF334, ANKRA2, IDE, FDX1, SLC19A1, FIG4, FOXD2, OARD1, RHBG, PCSK5, IL6R, CCND2, SLC67A2, KCNJ15, NSDHL, PDZD2, C2orf72, EPX, ZBTB8B, SREK1IP1, LAMTOR5, SLC6A17, SCN1A, ARFGEF2, LHX5, UBXN2A, BMAL1, NCAM2, CTNNA2, WHAMM, NACA2, FARP1, ADK, SAYSD1, HEY2, NDUFB9, MUC13, DEUP1, ZBP1, FAM47E, RDH14, COL5A1, GALNT9, SPESP1, HAS3, ICE1, CYP2C19, KTN1, ACP6, MALSU1, C19orf12

Column: 41467_2019_12079_MOESM6_ESM.xlsx-Data_S4B-Supplementary_Data_4B_A_list_of_genes_in_epigenomic-switching_TADs_between_RWPE1_and_22Rv1
Caption: the normal vs cancer cells, with lesser percentages of the H3K27me3 TADs changing state (**4**)  Supplementary Data 4
Genes (1274): FANK1, DHCR24, RPL22, PPP2R2B, SPINK1, SENP8, SLIT1, C11orf96, YWHAB, SLC25A48, NT5C1A, CCND2, CCDC152, DDRGK1, BDH2, LZTS3, NRGN, TARS1, SLC35F4, DYNC2H1, ENY2, PPFIBP1, SOS1, MXI1, APPL2, GCC1, CALD1, EXOC2, MRAS, PRPF40B, YAP1, FBXO43, FGF12, PSMB8, ICMT, GLRA3, GPR107, TRIM36, ST3GAL3, TMEM65, CCDC85A, LHX8, SHCBP1, PCDHAC2, AP3B2, RASGRP2, SFR1, CNEP1R1, LGALS3BP, THYN1, SLC25A23, SLC22A11, SCOC, HLA-DMB, CETN3, WNT8B, KCNJ15, CSMD1, TANC2, SLC4A10, KLHL9, RNF43, CCNJ, ACCS, NID2, APBB2, CRYGS, KCNK5, ERAP1, COTL1, CHN2, TUB, CDC42BPA, CPEB3, SCD, NOX5, TGFBI, IDH3B, ZIC2, PCSK5, PRKACB, MACROD2, ISOC1, SLPI, FOXL2, MED6, AHNAK2, MCTP1, FPGT-TNNI3K, GALC, GABRA1, DNAJB9, SCGB2A1, DAAM2, VPS26B, ACP3, CLGN, MAPKAPK2, KCNIP3, APP, PDE10A, CYP2C18, NCAPG2, KAT6B, SFXN5, NSMCE2, PRKG1, FBXL4, ACSBG2, CLPP, CCT7, NUDCD1, ABCA13, TUBGCP2, SUPT4H1, DAB1, ERICH1, TATDN1, LAMA3, SEC14L1, MCOLN3, DPP10, LBR, C14orf39, ALX4, OSBPL9, CWC22, MRPS5, POU3F2, MACIR, SLC35B3, OR5B2, CBLN4, AUTS2, ADGRV1, PCDH1, ZNF503, ELAC2, MORN2, SLC16A10, LNPEP, DPP6, SREK1IP1, PARM1, OMA1, PPIE, NRXN2, SPAG17, TCTN3, PCDHB2, ZNF558, CD2AP, SEC63, SHC3, FBXO41, NXN, FGF13, GRB14, R3HCC1L, SCYL3, ZNF444, ARF5, CDKN1C, GMPR, ZSCAN5A, RUNX1T1, RIMS2, ADAM28, PRADC1, SHROOM3, HM13, NAA30, TFDP2, EGR4, RBM11, GALNT5, TRIM38, CTNNA2, IQGAP2, IQGAP3, IFNE, PPP1R3D, TSLIG3B, MUC19, CEP128, PIGK, ANTXR1, CCDC110, SHLD2, TTC21B, XKR7, TRMT112, STK4, ZNF572, TLE3, PFN2, TMEM260, TFCP2, SLC35F5, MYLK3, GAP43, ZNF33B, RIC8B, LRCH1, GNPDA1, INPP4B, ROBO4, TMEM140, ICE2, ECT2, SELL, SMCO4, EOGT, RNF14, DYRK3, CCND3, NATD1, USF2, PTPRN2, TIGAR, RPS17, SLC9A2, USP48, JAM3, PPP4R3A, EML6, WASF1, NT5E, THBS4, REG1A, LATS2, CYP39A1, ATP8B2, ELMOD2, SCARB2, CCT3, USP36, ITGA9, CXCL12, FEZ2, OCIAD1, PCDHA10, LRP2BP, CLDN12, ZBTB40, SYCP2, HEATR3, FGF23, FAM13A, DNM1L, RCAN2, RPF2, MCRS1, UTP23, CEP135, RPP30, PHYKPL, SLC13A1, BLTP1, OXCT2, DMKN, MRPL13, SLC9B2, YARS2, TNFRSF11B, ALDH1A1, RNF144A, RALBP1, FAXC, SRGAP2, INTS6, EPHB3, DEFB132, ZIC5, GOLGA4, ELOVL2, ADIRF, PYROXD2, RAD21, KDM8, SLC25A37, PSPN, MTSS1, CHODL, CMIP, LRRC4C, ASAP1, TM6SF1, C1orf52, NSA2, PKHD1L1, SLC25A27, SMYD5, MTMR4, RNASE4, USP30, KLHL32, MAP2K3, ZRANB2, COL14A1, RASSF6, SPAG16, ZSCAN12, PRR15, GALNT6, PCNX2, PYGL, ARHGAP20, EEF1E1, MMS22L, ATP2C2, WDR41, ZBED3, ALB, NDFIP2, TMEM182, HEXB, LTA4H, RBFOX3, ZSWIM5, CEMIP2, PCDHA12, ITGA2, MRPL57, MMRN2, PCCA, RAMACL, GADD45G, PCDHA2, MCM10, DNAI3, RIC3, COLGALT2, ZFAT, KCNQ1, RAP1GDS1, POLR3B, ARB2A, COX7A2, DCUN1D5, VAX1, PDE8B, CTTNBP2, LYSMD3, SLC24A2, POLL, CCDC88C, ADCY5, IGSF9B, GEMIN4, UROD, MRPS22, APAF1, MAP3K9, PLPP3, TNIK, ATF7IP2, ATF2, POU5F2, BMS1, NIPAL3, MYO1E, FAM13C, ALDH18A1, ITPA, KIAA0586, ADAM8, CLUL1, ARHGAP44, USP22, MTX3, HDGFL3, SCUBE2, SPEF2, SNTG1, TRPC3, SNCG, ZSCAN23, HDDC2, PSMF1, HDAC3, HEYL, CHSY3, ZNF343, INTS10, GEMIN6, PID1, SAP30L, RCAN3, BCCIP, ARHGAP10, NACA2, C2orf72, AQP10, KIF6, FOCAD, COLEC12, ELK3, WDR91, PABPC1L, GNRH2, ATPSCKMT, ASXL2, LAMA2, LRRIQ1, NME9, SEMA5A, BRD7, SH3RF1, TMC1, SAXO6, TOX, RFX2, SLC5A2, PATJ, PITX2, FASTKD5, ARHGEF12, SERPINE3, POLR3G, RIOK3, CBX4, PCDHA6, A1CF, TPTE, GABRA6, AGTR1, MYLIP, SERGEF, SAYSD1, ANKRD37, SLC45A2, UNG, LDHAL6B, TMEM14B, ARMC8, CAND1, HADH, FAM217B, NFKBIA, CCDC59, GRHL2, ZNF267, SNCAIP, EBF1, FSIP2, S1PR3, CCDC3, PCSK9, NSMCE3, ATF6, LMBRD1, CCDC66, ZNF804A, NCOA1, NLRP11, PSMA6, NCOA7, KLHL1, IL20RB, GABRB1, ADAM7, PCDHA4, TMEM214, ORC6, NDRG4, HACD4, ZNF800, SLC44A5, COL21A1, GSDMC, DHX57, PPP4R1, FDX1, CDCA4, LETMD1, ITM2C, MTRR, METTL25, UBE2G2, FAM47E, ZNF2, GLUD1, MEAK7, PI3, B3GALT5, FPGT, REXO2, PCDHA3, ZNF536, ALS2, ORC5, CFAP96, IPO13, METTL8, FBXO38, CYP2C9, SLC5A12, C2orf69, KCNJ12, CYRIB, CCDC181, ST7, PRELID2, IGFBP1, TMPO, ARHGAP19, DIAPH3, MRPL35, RORA, COL22A1, RUSF1, ESD, SNX14, OLFM3, HPS1, SLC4A11, ARL5B, ADD3, ENPP4, WNT4, CNTNAP4, KHSRP, FBXL7, ENPEP, MLLT1, TRAPPC9, CAB39, GRK7, WDFY2, DPCD, SEL1L, MRPS26, PABPC4, OGA, GRAMD2A, KCNK9, ARHGAP28, STPG1, DNAH6, GMNC, BMAL1, PDE1C, TTLL7, PNPLA8, RNF13, PBOV1, FAHD2A, DIS3L2, NCAM2, NCK1, DZIP1L, DELE1, FIBIN, NSMCE1, IDE, CFAP43, GTF2A1, IKBKE, PCDHA9, NDFIP1, FAM81A, OR8A1, SPTBN1, GHR, NCEH1, CHL1, NLRP9, CADM1, RTN4IP1, IRX5, ENPP5, ZNF385B, SYBU, MAN1A2, GAS1, KCNV1, TEX9, AHCYL1, NME7, MSANTD2, GFM2, AFF1, NEO1, GAREM2, BTBD10, PI15, PIGY, CEP295, SKIC3, SMIM30, FZD7, FLRT2, ISL1, CWC27, KRABD5, ENTREP2, PYGM, FMNL3, PRKAA2, SKA3, HACD2, GTPBP10, GSTO1, UNC13C, CLBA1, GALNT10, LSAMP, PCDH12, CBX2, SAP18, PCDHA8, UBAP2L, DNAAF9, UBE2D3, PMEPA1, PRKG2, KHDRBS3, KCNH7, TBCCD1, CA8, CD302, CDC42, RNF150, GLOD4, TRABD2A, FBXO25, FREM2, ARPC5, PARD3B, MBLAC2, CXCR4, SLC35D4, RCBTB2, FSD2, HPCAL4, LAMTOR5, WASHC5, CPNE4, PCDHA13, HFM1, MCOLN2, ANAPC10, ZBTB24, USP38, LGR5, NTPCR, SLC25A36, GTF3C1, CORO2B, NPM3, DPYSL5, DUSP15, BTF3, MEGF10, HDIP1, HSPG2, POT1, NNMT, SPON1, LYPD6B, KCNC1, CDC40, SHTN1, EPHA8, JARID2, NCAPD3, RAB3C, RAB10, MEF2C, NPC1, PRLR, CHST15, FRYL, KCNAB1, MYLK2, ALG2, IL4R, RWDD3, CYP2C8, BMP8B, EIF3F, RALYL, TLR4, PSMB9, PCDHA1, NTM, DACH1, ZSCAN5B, ABCG5, PHYH, WHAMM, MNS1, KCNC4, RPS6KA4, DNAJB6, NDUFB8, MOCS1, STN1, RSL24D1, LRPPRC, CEP55, PAX5, LEF1, CFAP46, SAMTOR, FTCDNL1, TACSTD2, PTPN14, ZNF596, INHBB, HTR1A, ZNF514, PCNX1, PTGER3, PRDM15, KIF3C, CYREN, IMMT, TIMP2, SIAE, TRUB1, PDE4B, FRA10AC1, C12orf75, FIG4, EBF4, MPC1, CLCN3, RB1, CHD2, SLK, SMARCAD1, IKBIP, NPC2, PDRG1, C9orf85, F13B, SYCP2L, CCM2L, DNAH8, COBL, PTPRZ1, ARTN, WDR3, EMX1, TSHZ3, TAF8, ANKRD12, ANXA2, TYW2, C15orf40, TSPEAR, GPR158, CDH6, MLLT3, UBA3, LRMDA, EIF5A2, ALKBH2, PDK1, TAP2, NCS1, SLC17A4, PCDHAC1, FOXN4, NFKB1, ADAMTS12, IGSF5, ITGA11, ANG, AMER3, WASHC4, TBC1D16, EXOC1, RELL2, SLC37A1, MYOF, ARMH4, NRXN1, IGSF11, SLC25A3, UCHL3, TPD52L1, DBR1, TLK1, AK5, ERC2, SORBS2, COL23A1, ANKUB1, NPHP3, TBX2, TBX18, DEUP1, AFP, MEF2D, CFAP54, HPSE2, MED31, PDE9A, SNX25, SH3PXD2A, FRMPD2, PRDX5, ADCY7, GAN, CRIM1, ALKBH3, STARD3NL, C17orf100, ERAP2, DCN, SAMD8, TMEM108, SEMG2, SLC26A5, TDP1, FAR1, LRRIQ3, CFHR5, RNF207, DGKG, COL4A2, GRIP1, LNPK, CEP170B, ASRGL1, DNAJC21, JAKMIP2, PKHD1, NIPBL, USP25, ABR, COMMD10, OXCT1, RASEF, NAV2, MYO3B, FOXL2NB, ARFGEF3, CLDN8, FBXW4, TRPM3, RSAD2, GCA, CFHR4, CDC50A, DHRS12, PPM1A, FNDC3B, ACP6, TRIM27, EXT2, UVSSA, PELO, CDH11, TBX4, TRA2B, SPOCK1, BRD2, VPS13B, CBR4, FHIP2A, CRISPLD1, SUMO1, NUDT12, HAND1, RNF139, CHD5, TENT4B, COX6C, SYNCRIP, CCSER1, SELENOP, REEP1, FIRRM, LINGO1, EFCAB11, NFIA, MANBA, ADAM12, GLP1R, RBP4, NEDD1, TENT5C, KLHL36, PITPNM3, DNAJC13, FFAR4, MAPRE3, NSUN7, SNRPF, GFRA1, PTPRA, TLCD3A, EIF2B5, SH3BGR, PHYHIPL, PDE11A, PLPPR4, BARX2, KIAA0753, ZNF488, ZNF311, BCL9, RIOK2, GPC5, ATG5, EXOC5, MVB12B, PGGT1B, FFAR2, AGBL3, LAMC2, GDAP1, FCHSD1, ADAMTS2, NEGR1, CENPO, TIMM22, ROBO3, SULF1, TRERF1, SLC35G2, COMMD6, BRIX1, SCEL, CNTNAP5, OPTN, TMX1, CAST, AGAP1, PDLIM3, SPATA6, TMEM74B, CPEB1, TMEM184C, RRM2B, IFNA1, USP10, DYRK4, CCDC88B, MTPAP, ICE1, ACTR3, HEY2, KTN1, MRM3, GRIK4, ESRRA, TLCD4, BLZF1, SEC61B, NNT, NDUFB9, LY75-CD302, PCDHA11, MKS1, FYB2, ACVR1C, PDZD2, POLR2H, UTP15, ACACB, SMAD5, INSIG2, CRYZ, ANKRA2, STAT1, RBM15, RBM7, HAMP, TMF1, SCN1A, MCC, RASSF5, GABRB2, FAM124A, TDRP, JCAD, CFAP300, UFSP2, KNDC1, ANO6, PHACTR3, SLC16A4, CDK17, ITGA1, ENO4, IGFBP3, PLEKHB2, RDH14, ESAM, SUCLG1, CD22, RGMA, ANP32A, WWOX, STEAP3, GPR153, DSCAM, RSPO4, OCIAD2, PTRHD1, ADK, GABRA2, ATRNL1, REP15, CFAP418, CNTN5, DPH2, BYSL, BLOC1S2, NRIP3, TYW3, FERRY3, ABHD17B, TM9SF4, ELMO1, MAPK8, PRMT9, GALNT18, RGL1, PRCP, PIMREG, TBX20, CISD2, AFDN, BTBD1, PRRC1, INCENP, LIMCH1, CSNK1G3, SQLE, ID4, RBM8A, ARHGAP42, FYRD1, SP5, PXYLP1, DMRTA1, GTF2F1, BCL10, LDLRAD2, MYO1H, KCNMA1, SPA17, NEBL, BAMBI, HINT3, SPATA17, WDR4, CCDC198, PKP2, BBS9, LPO, RASA2, AGGF1, CENPF, PCDHA5, TOMM34, ARAP3, NCALD, TRMT11, EPDR1, CANT1, GLS, KCNT2, PELI2, SLC9B1, DCAF17, ECEL1, UBOX5, TAP1, SRRM1, CFH, SLAIN1, TRIM9, FAM3C, ALG14, EPN1, LUM, FAM91A1, BARX1, HHIP, DHX32, KIAA0825, DHX9, NRDC, AGBL5, COL19A1, BRIP1, CFAP97, FAM169A, PCGF5, CHRD, PALLD, NCMAP, MOCS2, INPP5A, SYDE2, IL6R, COL4A1, KCNAB2, BLNK, RNF7, GPATCH4, CARMIL1, ARHGEF33, SLC6A17, ASAH2B, RBBP8, METTL18, TBC1D4, CMPK2, RMC1, GSTO2, PHF2, DHRS7B, GFPT1, HERC3, SCAND3, SYNDIG1L, COL17A1, ANKRD1, APBA2, ZBTB21, SEC31B, EPX, PIK3CG, VPS35, HACE1, MYO1F, PRUNE2, RFX7, SEMA3C, NDC1, USP49, SLC19A2, PLEKHH2, TMEM11, SLC5A9, USP24, RBM26, HSPA13, LPAR6, ELAPOR2, GPRIN3, DST, RAD51AP1, CENPE, STRIP1, BMPR1A, DNAH9, ATP5MC3, SORBS1, SCGN, IL1RAP, BNIP3, SP8, DCP2, KIF5C, EIF2D, ASPM, MYO9A, MAP4K3, PYURF, KDM3A, PANX3, MANEA, KHDRBS2, ATP1B3, IGF2BP2, ALKBH7, PLCXD3, PROM2, TGFB1I1, NT5C1B, FAM47E-STBD1, FOXP1, PRIM2, C2CD2, BTC, ZNF202, TYW5, PCDHA7, C1orf53, SPESP1, CBX8, IRX6, TECTA, SCML4, ARL6IP5, PRORP, NDUFV2, DIAPH1, DYNC2LI1, IRX3, FRMD4B, DUSP12, ZNF518A, JAKMIP3, SLCO5A1, GINS3, TWSG1, ARHGEF28, C4orf36, CEP120, GPR132, BTRC, DDO, GAD1, HERPUD2, PPDPFL, FAM110A, RIMS1, COPB2, SNRPB, TYW1B, C11orf71, CRACD, EXOC6, GPR156, RNF180, GALNTL6, EFR3A, KCNH5, SNAP91, HELLS, ANKRD29, NCOA3, SLC67A2, TXNDC17, SEPHS1, ZNF787, SCGB1D2, AK9, GDAP2, C2orf76, HPF1, EBAG9, TEAD1, ENAH, MED20, PLXDC2, HLA-DMA, ETV5, PKDCC, RAB11FIP5, GSK3B, NALF1, RASGRP1, LAMC1, TBCEL, TNFSF10, ITGB6, ENTPD1, PPP2R2D, MYSM1, AIPL1, NPHP4, DTNB, NOP56, NR2F1, CYP2C19, FAM168B, PON2, LIX1, SENP6, GPR63, TTC9, ZNF641, TSPOAP1
